Paper: PMC8186139
Source: Rummagene, which extracts columns of genes from supplementary tables. Genes are given as human symbols even where the study used another organism, and not in the table's order.

Column: 12931_2021_Article_1770.nxml--Genes
Caption: of genes were synthesized by Sangon Biotech, and their sequences were shown in Table **1**  Primers used in the studyIL-4IL-13IL-5Muc5acCHOPGRP78ATF4
Genes (6): IL5, IL4, DDIT3, IL13, ATF4, HSPA5
